Paper: PMC8708129
Source: Rummagene, which extracts columns of genes from supplementary tables. Genes are given as human symbols even where the study used another organism, and not in the table's order.

Column: ijms-22-13522.nxml--Glucose_Transporter
Caption: Nine sodium-dependent co-transporters are expressed in the human kidney: SGLT1–SGLT6, SMIT1, SMVT, and SMCT1 (**Table 2**)  Characteristics of sodium-dependent glucose transporters (SGLT proteins) in the healthy human kidneysSLC5A1SLC5A2SLC5A4SLC5A9SLC5A10SLC5A11SLC5A3SLC5A6SLC5A8
Genes (7): SLC5A1, SLC5A10, SLC5A2, SLC5A3, SLC5A4, SLC5A6, SLC5A9
